Paper: PMC13750070
Gene lists read by software from the paper's tables and supplementary files (Rummagene). Names were converted to human gene symbols, whatever the organism studied; row order is not kept.

Column: pr6c00739_si_001.xlsx-S2-Primer_sequences-Table_S2_Primer_sequences
Genes (6): MRC1, RPL32, CD86, HLA-DRB1, CD163, CCR7

Column: pr6c00739_si_001.xlsx-S3-Raw_Olink_proteomics_data-Unnamed_5
Genes (1453): CLEC4A, ADGRG1, HBEGF, TPT1, RBP5, PCSK9, FBP1, SCARB1, PTPRM, CRHR1, CRH, CD2AP, CRACR2A, LGALS9, FAM3C, ELOA, TIE1, RBP2, HSPB6, VPS53, PLXNB2, SFTPD, PPY, CDC27, CD34, APBB1IP, HCLS1, ARSB, TNFSF10, CD6, CCN2, DCN, RANGAP1, SORT1, COL4A1, IGSF3, TARBP2, ICAM2, KIR2DL3, WWP2, BIN2, LAT, IL17C, NPTXR, ESM1, GDF2, IL5, PAM, HSD11B1, MESD, HEXIM1, SRPK2, DSG2, REN, MASP1, CXCL16, MAGED1, KLRD1, CCL24, GHRL, WAS, HSPG2, BOC, IGFBP1, CDH5, LILRA5, IL12B, ENTPD2, CLEC14A, FOXO3, CLEC6A, AKT3, SRP14, LBR, ADAMTS8, TANK, DPT, RET, FUT8, STX6, REG1A, CDKN2D, TBC1D23, CHRDL2, FLT4, AKR1C4, CIAPIN1, GPKOW, PPP1R9B, TNFAIP8, CSF1, FABP9, PLAU, ITGA6, CST3, TNFRSF14, MMP3, EFNA1, GLOD4, NRP2, CES1, EDAR, KLK12, CEBPB, AHSP, DNAJB8, WIF1, BCL2L11, RCOR1, MTPN, RELT, ROR1, CD70, NDUFS6, TDRKH, FXYD5, PIK3AP1, CCL23, PTPRN2, NTF3, SHMT1, CCL11, MYOC, GGH, SCRN1, PHOSPHO1, DOK2, SDC4, IQGAP2, LAIR2, VSTM1, ISLR2, REG4, MYO9B, PSME2, SMOC2, NOMO1, IL18BP, TNNI3, RIGI, PPP3R1, RAD23B, C1QTNF1, HMOX1, LYN, HBQ1, FABP4, LY9, DNPH1, CD164, PDP1, CNPY2, CCL16, SUMF2, GOLM2, CXCL13, ALDH3A1, AKR1B1, KCNIP4, CD46, PPM1A, MITD1, NPTN, LPO, EIF4G1, RTBDN, BTC, IGFBPL1, PNPT1, FLT3LG, NPTX1, SRC, STC1, SELP, COMT, LY6D, IL3RA, PLPBP, CHIT1, GLRX, SORD, IFNGR1, LGALS8, IGFBP2, ALDH1A1, CPE, C2CD2L, DCTN2, CXCL1, THBD, DBNL, ADGRE2, NUDT2, GPNMB, CTSF, CAPG, NCAM1, CTSZ, ITGAM, TFPI2, NDRG1, MMP10, STAT5B, CLPS, ENO1, PCOLCE, SH2D1A, MEPE, THBS4, DNAJB1, DPEP2, SEPTIN9, HGS, ERBB4, MSMB, VWC2, ATP6V1D, KIRREL2, LTBP3, ANG, GFER, SPINT2, ANXA4, CEACAM5, ISM1, TNFRSF1A, JAM2, SULT1A1, TMPRSS15, SCARA5, CD8A, CRISP2, HMBS, LHB, VASN, PARK7, CD59, CCL20, TXNDC15, DPP10, SELE, CD40, NCK2, AMIGO2, GLO1, F7, PLXDC1, ITGB2, SLC39A14, CLSPN, GRK5, CELA3A, HAGH, NECTIN2, SIAE, LRRN1, S100A11, CD300LG, HPCAL1, DKKL1, STAMBP, CALCOCO1, ANGPT1, CCL4, ADAMTS15, ADGRB3, NXPH1, LTBR, DKK4, IL33, PRDX5, PLXNA4, PLAT, DAB2, ARHGAP25, FLI1, METAP1D, MAPT, MLN, MUC16, PSMG3, EPHA1, MMP8, RP2, TIMD4, NPDC1, FOLR2, S100A16, PMVK, S100P, SCARB2, ATP5PO, IL22RA1, CASP10, PARP1, CTSL, CD93, HS3ST3B1, IFNLR1, ALCAM, SIRT5, CLEC4C, PLA2G1B, PON3, C4BPB, ANXA10, ATP6AP2, FOLR3, ADAM22, AXL, STK24, FGFR2, CCL25, CD14, PTK7, MMP1, FASLG, ACP5, GHRHR, CD22, CLMP, FAM3B, TRIM21, REG1B, GKN1, PEAR1, HLA-DRA, SERPINA12, RTN4R, LTO1, CXCL8, DLK1, TP53, LRRC25, MZT1, CD38, MIA, ARNT, SLAMF6, FMNL1, EPHB6, CD84, NECTIN4, CASP2, GUCA2A, LPL, IDI2, TNFRSF1B, TP53INP1, TIMP3, METAP1, AGER, MARCO, TRIM5, CTSS, CXCL11, OSCAR, SNX9, IL13RA1, DKK3, VSTM2L, MCAM, PLA2G2A, PLA2G4A, DPEP1, HAVCR2, PVALB, IFNGR2, P4HB, FEN1, PGF, SESTD1, CPM, FCRL5, SLAMF1, PRSS8, MSTN, CES2, CD300E, SPINK5, TYMP, CHRDL1, CCDC80, HARS1, MPI, IL10RB, TBC1D17, ERBIN, INPPL1, CNPY4, CHI3L1, MILR1, CD27, CDH6, OXT, AK1, AKT1S1, EREG, PSG1, CTRB1, PAK4, CD160, ADGRG2, MMP12, PODXL, EIF5A, EPHB4, CCL21, TIMP4, EFNA4, CLIP2, KLK13, MGMT, CRADD, SIGLEC9, COL9A1, HSPB1, NFATC1, PRTG, DDR1, LXN, FCAR, TMPRSS5, NRTN, FCRL6, EGF, FGF21, FLRT2, CD99L2, IL7, SPARCL1, IL6R, CLUL1, CHGB, ACP6, FCGR2A, LYPD1, ANPEP, TSPAN1, NT5C3A, TGFB1, CRIM1, SPOCK1, GP2, SELPLG, VCAN, RARRES1, CRKL, SCP2, CDHR1, ARHGEF12, TNFRSF13C, PLTP, FLT1, TGFBR3, SULT2A1, ATXN10, SEZ6L, AOC1, ST3GAL1, TEK, CD55, TNF, TGFBR2, ACTA2, IL1A, IL34, PREB, CTSD, SOD1, IGFBP4, LRP1, SDC1, TXNRD1, PXN, CD177, SUSD2, LILRA2, MATN3, MB, TNFRSF10A, CD276, THBS2, PCDH1, EDIL3, CARHSP1, TFF3, CRHBP, FKBP5, PRELP, SERPINB1, CETN2, DKK1, LPCAT2, NID1, EGLN1, CA11, FCRL2, ARID4B, COL1A1, PDGFB, PI3, OSM, IL5RA, SPP1, IL10, PON2, KYNU, PRTN3, OBP2B, NCR1, CGREF1, CCT5, PRTFDC1, SMPDL3A, CRLF1, SFTPA2, IKZF2, TNFRSF8, PRSS2, CXCL5, CRIP2, CNTN5, ICAM4, WASF3, FKBP4, PDGFRB, BLMH, KLK6, UXS1, GSTA3, MAD1L1, VSIG4, CD207, REG3A, JCHAIN, FRZB, MERTK, TNFRSF9, MSRA, TGM2, F11R, AMBN, IL15RA, SCGB3A2, COL18A1, HGF, CCL14, NCS1, SCARF2, RABEPK, EGFL7, STK4, SERPINB9, SKAP1, CREG1, CXCL14, ERBB2, CALB2, AHCY, PRL, BLVRB, PDGFC, ECE1, VWA1, WFIKKN1, DGKZ, IGSF8, ILKAP, ADA, QPCT, PDCD1, CD200, PRSS27, CDON, PGLYRP1, C19orf12, SMOC1, KAZALD1, NCAN, CDH17, ACTN4, FOXO1, FGF19, IL1R2, HDGF, PBLD, PLIN1, IGF1R, PRKAB1, SEMA4D, INHBC, FCGR3B, VPS37A, F9, CASP3, BID, IDS, ACOX1, ADAMTS16, IGFBP3, ATP6V1F, IL16, LILRB2, ICAM1, CDH15, LAT2, LAP3, PTPN6, KIFBP, CLEC1A, RAB6B, NCLN, ANGPTL4, NAMPT, IFNG, XCL1, IGFBP6, IL1R1, TSLP, SCGN, HMOX2, VMO1, BST1, RARRES2, LCN2, TIA1, CCN5, NT5E, CD109, OGN, TPP1, PEBP1, DNAJA2, CNTNAP2, NUDC, CES3, CDH2, LGALS4, LILRB4, PAG1, SETMAR, PECAM1, ITGB1BP2, ANGPT2, AMN, RNASET2, CD33, ITIH3, CCL28, IRAK1, PPIB, DRG2, ICAM5, TNFRSF11B, ENG, XRCC4, BAIAP2, KLK8, PTH1R, ACY1, ULBP2, FABP6, CRNN, PTPRF, PLXNB3, LY75, PILRB, NRP1, TIMP1, ALPP, SLAMF8, SPINK1, CCN3, ART3, VASH1, IL11, SPARC, PDCD6, CTSC, CEACAM3, MOG, CDSN, CALB1, ZBTB16, CPB1, HAO1, ACVRL1, DDAH1, STX16, MDGA1, UMOD, MPO, HPGDS, FABP2, PTPN1, TFF1, UBAC1, KLK1, CR2, CLEC5A, CD244, DRAXIN, DPP4, PSRC1, FCER2, CRTAC1, FIS1, ENPP2, ICAM3, CCL26, NPPB, TYRO3, AMY2B, VSIR, APEX1, TMSB10, KRT18, IL2, COPE, CD209, HYAL1, GFRA2, PAPPA, XG, RAB37, ERBB3, TLR3, BCR, CEACAM1, GP1BA, PAEP, MNDA, AREG, CTSB, NFKBIE, IL4, GOPC, CNTN4, AGRN, IL6ST, GRAP2, CLEC1B, TCL1B, BSG, ITGA11, TNFSF13B, RNF41, C2, CEACAM21, BTN3A2, SEZ6L2, ENPP7, TBC1D5, ITGA5, LTBP2, ENTPD6, MSR1, IVD, KIR3DL1, MFAP3, TNFSF11, CCL3, PROK1, CA5A, KITLG, GFRA1, CNST, MIF, GDNF, DNMBP, GFOD2, NME3, GDF15, CRX, PROC, SCGB1A1, GALNT3, GALNT7, AMY2A, MDK, ST6GAL1, PRKAR1A, MCFD2, NID2, CLSTN1, NADK, PIGR, GPC1, FAS, LGMN, FCRL3, NBN, MVK, CD69, DSG4, PCDH17, SIRT2, SUGT1, CA12, GH1, SNAP29, RGMB, S100A12, CST7, GPC5, APOH, NOS1, BMP4, SLIT2, SCAMP3, CERT1, GBP4, VEGFA, PILRA, TPSAB1, IL1B, NAAA, S100A4, BGN, TNXB, IL24, FXN, CAMKK1, PLA2G7, PIK3IP1, PSMD9, CXCL6, TXNDC5, IL18RAP, OPTC, IL17D, SF3B4, TFF2, FETUB, CD40LG, AIFM1, SPON1, CC2D1A, PRKRA, STX4, NFASC, LRPAP1, CNDP1, CCN4, FLT3, TAFA5, TGFBI, CST6, FES, IL19, PRDX6, FGR, CASP8, ICOSLG, GGT1, IL6, CA3, RRM2, JUN, MUC13, PNLIPRP2, GALNT2, YTHDF3, APOM, ITM2A, CLTA, TNFRSF6B, CDNF, CLPP, DCTPP1, MMP9, RRM2B, CANT1, CGA, PAMR1, NOTCH1, TCL1A, VEGFD, GSTP1, NGF, EDA2R, DECR1, ASGR1, CNTN2, FOLR1, RBKS, CRELD2, ANGPTL7, SH2B3, CPPED1, GMPR, EPHX2, IMPA1, CA14, CD274, FAP, PLA2G15, CXCL10, CDH3, PRDX1, FGFBP1, GALNT10, GLB1, PTPRS, IL1RAP, FCRL1, BAG6, LEP, LYPD8, CD99, ENPP5, IL4R, PADI2, PSIP1, ODAM, IL17RA, NELL2, CA2, NUCB2, IL20, PRDX3, OSMR, CNTN1, CCL2, INPP1, VAMP5, PADI4, CSF2RA, ARHGAP1, TBCC, DPY30, DPP7, RGMA, COLEC12, GRPEL1, WFDC2, PODXL2, STC2, ITGB5, STK11, NCAM2, LACTB2, CD163, CD83, IL7R, DDC, ANGPTL3, EPO, ERP44, DAPP1, PTS, SPINK6, B4GAT1, IL17F, PLA2G10, COX5B, LRIG1, SCG2, MFGE8, MEP1B, CTSV, CNTN3, IGF2R, SSC5D, AFP, BCAN, CXCL17, ATOX1, SIRPA, PPP1R2, TNFSF13, CLEC7A, THPO, ITGAV, FCGR2B, CD58, NTRK3, TGFA, ACE2, CD300LF, SMAD5, CCL13, CA13, CST5, CBLIF, PM20D1, CHMP1A, PDCD5, FMR1, HS6ST1, CKAP4, ADAM8, THOP1, GCG, AMFR, IL18R1, IL2RA, CA1, LILRB5, GP6, LAYN, SMPD1, FURIN, CCN1, LBP, SSB, LTA4H, QDPR, ARTN, TCN2, F2R, SORCS2, BPIFB1, F3, ADH4, VTCN1, CHL1, LYAR, APLP1, ADM, PTGDS, CPVL, RGS8, CPXM1, FYB1, TNC, NELL1, SPRY2, LDLR, MEGF10, TNR, IRAK4, TNFRSF13B, IL10RA, MAEA, CA9, PKLR, KLB, MAP3K5, ING1, CPA2, SERPINA11, CDCP1, SCLY, NEFL, FGF2, VEGFC, ANXA5, COL6A3, ASAH2, ANXA11, SIGLEC15, KRT14, CPA1, ENO2, ITGB7, ADA2, CLEC11A, TNFRSF4, IFNL1, ENTPD5, DCTN6, TBL1X, SERPINB6, TFPI, GZMA, L1CAM, PQBP1, FKBP7, TNFRSF11A, IL17A, SPINK4, TXLNA, NCF2, CALCA, GSTA1, KLK11, SERPINA9, MET, ITGB1BP1, STX8, CCL5, C1QA, CCL15, CD4, TREML2, EFEMP1, SFTPA1, DUOX2, CXCL3, EPHA2, ADGRE5, ADAM23, ZBTB17, MAP2K6, CCL19, USP8, CXADR, GRN, GAS6, KLRB1, VAT1, GFAP, MRPL46, CD79B, SLAMF7, CASP1, LHPP, PFDN2, FKBP1B, IRAG2, CCL8, HSPA1A, ENAH, NTRK2, SIGLEC1, CD74, VIM, ANGPTL1, CDHR2, SPON2, DNER, TACSTD2, ROBO2, IL12RB1, RAB6A, CHEK2, FABP1, ADAM15, RABGAP1L, CD63, CD1C, SNAP23, TNFRSF19, CDH1, ACAN, RETN, TIGAR, ANKRD54, GAL, LAG3, TNFSF14, LAMP3, ITGB1, LAMP2, NFATC3, MPIG6B, CXCL12, RNASE3, METAP2, SOD2, SIGLEC6, HLA-E, IL17RB, DTX3, FSTL3, PTX3, WASF1, SUSD1, PSMA1, CEP164, CD48, NPY, CA6, KLK10, ICA1, TPMT, BCAM, BACH1, BANK1, PVR, EIF4B, NTF4, IL1RN, STIP1, SFRP1, LGALS3, FCRLB, IKBKG, MANF, EPHA10, CTRC, IGFBP7, HK2, OMD, AGRP, TST, BIRC2, GGA1, PDGFA, TNFRSF12A, CCL27, PDCD1LG2, NUB1, ARG1, CLEC4G, OMG, XPNPEP2, LEPR, GNE, GYS1, STXBP3, TJAP1, CBLN4, ATF2, AGR2, DCBLD2, SIGLEC10, DSC2, OLR1, TINAGL1, HTRA2, VNN2, CX3CL1, EZR, COMP, KRT5, CCL17, SSC4D, CTSH, NUDT5, ANXA3, CSF3, PTN, AZU1, EIF4EBP1, LGALS1, NBL1, FADD, PRCP, IL18, WARS1, SMAD1, PDGFRA, CLSTN2, AOC3, MME, NPPC, WNT9A, IL33R, ATP5IF1, TNFRSF21, VTA1, NRCAM, MSLN, AGR3, IL13, SERPINB5, SIRPB1, DCTN1, LEFTY2, ROBO1, WFDC12, SLC27A4, MED18, ESAM, ARSA, RASA1, MMP7, EPS8L2, PSPN, SLITRK6, RHOC, MAPK9, HNRNPK, LAMA4, ADCYAP1R1, HYOU1, CTSO, SEMA3F, LIF, CDHR5, RILP, CLEC4D, CEP20, PLAUR, RUVBL1, ADAMTS13, SNCG, AMBP, IL36R, WFIKKN2, CORO1A, SERPINB8, GPA33, KYAT1, CSTB, EPCAM, TRIAP1, CLEC10A, APP, KRT19, PPME1, SLITRK2, GCNT1, NSFL1C, EBAG9, ITGB6, IDUA, CFC1, APRT, MEGF9, CEP43, MGLL, RSPO3, CD28, USO1, GFRA3, MAVS, IL32, MATN2, GNLY, CTF1, CCL22, SMARCA2, CHAC2, CD302, TSHB, NOS3, DBI, CA4, HSP90B1, MANSC1, GH2, FGF5, EGFR, SIT1, TPPP3, DCXR, DUSP3, DFFA, GLT8D2, SPINT1, PDLIM7, BAG3, POLR2F, CCL7, CDKN1A, SLC16A1, TNFSF12, ABL1, KDR, LAIR1, ACAA1, SIGLEC7, VCAM1, YES1, LY96, TREM2, PPCDC, GZMB, IL2RB, DAG1, SKAP2, FABP5, ABHD14B, CCL18, BTN2A1, MFAP5, CEACAM8, TNFRSF10C, GBP2, TRAF2, KLK14, FHIT, FGF23, HNMT, GSAP, GUSB, CDC37, DLL1, FUS, TFRC, LSP1, CD5, IL20RA, IPCEF1, DPP6, CXCL9, HEBP1, PRKCQ, AARSD1, LILRB1, THY1, TNFRSF10B, GGT5, PTEN, SIGLEC5, KEL, IL15, PSME1, CD300C, MAX, KIT, RWDD1, FCN2, CCS, B4GALT1, SLC39A5, SERPINE1, DIABLO, CEP85, BMP6, BAX, SCG3, LRP11, SCARF1, RASSF2, CRTAM, LYPD3, SEMA4C, RSPO1, GPR37, HAVCR1, BRK1, MZB1, BST2, SAMD9L, LTA, GZMH, KLK4, DSG3, PLIN3, NINJ1, BAMBI, AXIN1, NOTCH3, TACC3, NMNAT1, MMP13, FST, FUCA1, FOSB, SOST, TBCB, AGXT, DARS1, LSM1, MAP4K5, SEMA7A, CLC, OGFR, ATG4A, AIF1, PPP1R12A, NPM1, CD200R1, MPHOSPH8, ANGPTL2, PFKFB2, VWF, LIFR
